Paper: PMC11590298 (part 1 of 3)
Gene lists read by software from the paper's tables and supplementary files (Rummagene). Names were converted to human gene symbols, whatever the organism studied; row order is not kept.

Column: 13073_2024_1410_MOESM1_ESM.xlsx-Table_S3-bdel_genes_conf_90-8p23_1
Genes (16): DEFB105A FAM90A9 FAM90A7 FAM90A14 FAM90A10 FAM90A19 DEFB107B DEFB107A DEFB106B DEFB104B DEFB104A DEFB106A DEFB105B FAM90A13 FAM90A8 FAM90A18

Column: 13073_2024_1410_MOESM1_ESM.xlsx-Table_S3-bdel_genes_conf_90-19p13_3
Genes (160): ZFR2 HMG20B MEX3D SHD PTPRS APC2 PIP5K1C PLPP2 AP3D1 EFNA2 SPPL2B KLF16 THOP1 MBD3 TCF3 UHRF1 MRPL54 TMEM259 SCAMP4 SMIM24 ZBTB7A EEF2 ELANE GZMM PCSK4 FAM174C MIER2 BTBD2 REEP6 PRTN3 DPP9 POLRMT CFD JSRP1 ZNF77 ATP5F1D GAMT NDUFS7 LRG1 SEMA6B PLK5 FSTL3 CACTIN C2CD4C SHC2 S1PR4 CIMAP1D CREB3L3 GADD45B UBXN6 FGF22 MKNK2 LMNB2 ZNF556 PEAK3 TLE5 MYDGF AMH GNG7 TIPE1 PALM TINCR ZNF554 CNN2 ABCA7 POLR2E NCLN MED16 PTBP1 LSM7 PLIN3 PIAS4 DIRAS1 PLIN4 ONECUT3 ARRDC5 LINGO3 SIRT6 FEM1A CBARP PLIN5 CSNK1G2 TMPRSS9 ARID3A GNA15 MOB3A AZU1 ATP8B3 ZNF555 NMRK2 GPX4 KISS1R R3HDM4 MATK ZNF57 EBI3 FSD1 SF3A2 MIDN MPND KDM4B TICAM1 REXO1 DOT1L CELF5 GRIN3B SPMAP2 SGTA ARHGAP45 MAP2K2 GNA11 ZNRF4 RAX2 ATCAY PRSS57 RNF126 STAP2 GIPC3 ABHD17A OAZ1 SH3GL1 CIRBP SLC39A3 APBA3 STK11 TLE2 UQCR11 WDR18 DAZAP1 C19orf25 MADCAM1 ADAMTSL5 MISP PLEKHJ1 TIMM13 SAFB2 CHAF1A YJU2 TLE6 TPGS1 DAPK3 ANKRD24 ADAT3 TBXA2R PLPPR3 HDGFL2 HCN2 MFSD12 DOHH IZUMO4 TMIGD2 TJP3 SBNO2 BSG RPS15 FZR1 OR4F17 TEKTIP1 CDC34 NFIC

Column: 13073_2024_1410_MOESM1_ESM.xlsx-Table_S3-bdel_genes_conf_90-9q34_3
Genes (12): CAMSAP1 NACC2 LHX3 UBAC1 CARD9 QSOX2 TMEM250 DNLZ ENTR1 PMPCA SNAPC4 GPSM1

Column: 13073_2024_1410_MOESM1_ESM.xlsx-Table_S3-bdel_genes_conf_90-6q27
Genes (13): PDCD2 ERMARD DACT2 SMOC2 THBS2 PSMB1 C6orf120 DYNLT2 FAM120B TBP DLL1 PHF10 WDR27

Column: 13073_2024_1410_MOESM1_ESM.xlsx-Table_S3-bdel_genes_conf_90-20p13
Genes (5): SDCBP2 C20orf202 RAD21L1 TMEM74B SNPH

Column: 13073_2024_1410_MOESM1_ESM.xlsx-Table_S3-bdel_genes_conf_90-9q34_3_1
Genes (20): ARRDC1 DPH7 NOXA1 SLC34A3 STPG3 RNF224 ZMYND19 NRARP EHMT1 PNPLA7 ENTPD8 NSMF CIMIP2A CYSRT1 MRPL41 EXD3 TOR4A NELFB TUBB4B CACNA1B

Column: 13073_2024_1410_MOESM1_ESM.xlsx-Table_S3-bdel_genes_conf_90-11p15_5
Genes (38): CD151 LSP1 KRTAP5-1 CTSD MUC5B KRTAP5-3 AP2A2 GATD1 TNNT3 TSPAN4 KRTAP5-6 TOLLIP MUC6 PIDD1 PNPLA2 RPLP2 EPS8L2 MUC2 MRPL23 CHID1 TALDO1 DUSP8 SYT8 KRTAP5-2 DRD4 IFITM10 BRSK2 KRTAP5-5 POLR2L TNNI2 MOB2 SLC25A22 IGF2 KRTAP5-4 CEND1 TMEM80 CRACR2B DEAF1

Column: 13073_2024_1410_MOESM1_ESM.xlsx-Table_S3-bdel_genes_conf_90-1p22_1
Genes (143): PKN2 KYAT3 GIPC2 LMO4 PRKACB RBMXL1 CCDC18 SLC25A24 PRMT6 DPH5 TMED5 GLMN SYDE2 FNBP1L HS2ST1 ACADM TGFBR3 DNASE2B CDC7 GBP5 BCL10 LRRC8C AMY1C VAV3 TLCD4 C1orf146 ALG14 CLCA2 GBP7 NBPF4 DNAJB4 CCN1 SAMD13 RPL5 CLCA4 GCLM BRDT RNPC3 GNG5 ODF2L AMY2A DR1 BARHL2 ARHGAP29 LRRC8D LPAR3 RABGGTB FNDC7 ZNHIT6 ABCA4 C1orf52 TRMT13 FRRS1 AMY1A TLCD4-RWDD3 ADGRL2 AMY1B EEIG2 ZNF644 DNTTIP2 LRRIQ3 GBP1 ZNF326 PIGK PLPPR4 ADGRL4 IFI44 GTF2B CLCA1 SLC71A1 GPR88 OLFM3 NEXN SLC35A3 TNNI3K SLC44A5 SLC44A3 LHX8 NTNG1 FPGT-TNNI3K ABCD3 FUBP1 DDAH1 PALMD SSX2IP SLC30A7 PLPPR5 USP33 AK5 RTCA TYW3 CRYZ BTBD8 HENMT1 GBP2 ST6GALNAC3 DBT IFI44L BCAR3 SASS6 F3 DPYD CNN3 HFM1 GBP6 DNAI3 DIPK1A GBP4 AMY2B MSH4 GBP3 CDC14A TTLL7 RWDD3 AGL S1PR1 GFI1 ERICH3 LRRC39 LRRC8B COL11A1 COL24A1 PTBP2 ASB17 RPF1 EPHX4 ST6GALNAC5 PTGFR RPAP2 EXTL2 SNX7 MIGA1 FPGT ZZZ3 SH3GLB1 EVI5 MCOLN2 NBPF6 MTF2 VCAM1 MCOLN3 PRPF38B CTBS

Column: 13073_2024_1410_MOESM1_ESM.xlsx-Table_S3-bdel_genes_conf_90-16p13_3_1
Genes (29): NHLRC4 RAB11FIP3 HBZ HBA2 PIGQ NME4 HBA1 WFIKKN1 RHBDF1 POLR3K RGS11 AXIN1 MPG HBQ1 LUC7L DECR2 ARHGDIG SNRNP25 RAB40C PGAP6 HBM METTL26 MRPL28 PRR35 MCRIP2 NPRL3 CAPN15 PDIA2 FAM234A

Column: 13073_2024_1410_MOESM1_ESM.xlsx-Table_S3-bdel_genes_conf_90-22q13_33
Genes (28): SHANK3 PPP6R2 PLXNB2 DENND6B SBF1 MAPK12 LMF2 SYCE3 RABL2B NCAPH2 CIMAP1B SELENOO MOV10L1 MAPK11 TUBGCP6 ADM2 MAPK8IP2 KLHDC7B PANX2 CHKB ARSA TYMP TRABD SCO2 HDAC10 ACR CPT1B MIOX

Column: 13073_2024_1410_MOESM1_ESM.xlsx-Table_S3-bdel_genes_conf_90-13q14_13
Genes (9): SUCLA2 LCP1 RUBCNL LRCH1 HTR2A ESD ZC3H13 CPB2 NUDT15

Column: 13073_2024_1410_MOESM1_ESM.xlsx-Table_S3-bdel_genes_conf_90-5q13_3
Genes (5): CERT1 GCNT4 HMGCR ANKRD31 POLK

Column: 13073_2024_1410_MOESM1_ESM.xlsx-Table_S3-bdel_genes_conf_90-17p13_3
Genes (58): PRPF8 OR1A1 OR1D5 SERPINF1 OR3A2 CTNS SHPK MYO1C TLCD3A SERPINF2 OR3A1 NXN ABR METTL16 OR1D2 SRR SMG6 RAP1GAP2 TRARG1 TSR1 RPH3AL DPH1 RFLNB CRK OVCA2 BHLHA9 OR3A3 DOC2B PITPNA RPA1 WDR81 TRPV1 MNT GLOD4 OR1E1 OR1D4 SGSM2 RILP YWHAE HIC1 SMYD4 SCARF1 RTN4RL1 OR1G1 GEMIN4 MRM3 VPS53 INPP5K LIAT1 OR1E2 TLCD2 OR1A2 SLC43A2 TRPV3 ASPA SPATA22 PAFAH1B1 TIMM22

Column: 13073_2024_1410_MOESM1_ESM.xlsx-Table_S3-bdel_genes_conf_90-16p13_3_2
Genes (35): CRAMP1 SYNGR3 NUBP2 NHERF2 MEIOB MSRB1 FAHD1 TMEM204 CCDC154 RPS2 TSC2 EME2 NPW PTX4 CLCN7 RPL3L MRPS34 IFT140 NOXO1 RNF151 MAPK8IP3 HAGH GFER SPSB3 HS3ST6 ZNF598 IGFALS TELO2 NTHL1 TBL3 NDUFB10 NME3 UQCC4 UNKL PKD1

Column: 13073_2024_1410_MOESM1_ESM.xlsx-Table_S3-bdel_genes_conf_90-3p21_31_2
Genes (5): IP6K1 CDHR4 INKA1 AMIGO3 GMPPB

Column: 13073_2024_1410_MOESM1_ESM.xlsx-Table_S3-bdel_genes_conf_90-13q12_11
Genes (14): MPHOSPH8 GJB6 CRYL1 IL17D TUBA3C XPO4 TPTE2 IFT88 EEF1AKMT1 GJB2 ZMYM2 GJA3 PSPC1 ZMYM5

Column: 13073_2024_1410_MOESM1_ESM.xlsx-Table_S3-bdel_genes_conf_90-4p14
Genes (7): NWD2 ARAP2 PGCKA1 PGM2 DTHD1 PTTG2 RELL1

Column: 13073_2024_1410_MOESM1_ESM.xlsx-Table_S3-bdel_genes_conf_90-18p11_22
Genes (5): IMPA2 GNAL CHMP1B MPPE1 PIEZO2

Column: 13073_2024_1410_MOESM1_ESM.xlsx-Table_S3-bdel_genes_conf_90-17p11_2
Genes (40): PLD6 DRG2 MED9 TNFRSF13B PIGL TTC19 SREBF1 GID4 MIEF2 ATPAF2 DRC3 MPRIP LGALS9C TRPV2 SHMT1 MYO15A FLII NT5M SMCR8 PEMT FOXO3B FLCN COPS3 NCOR1 TOM1L2 CCDC144A RASD1 ZNF287 ZNF624 RAI1 TVP23B CENPV EVPLL UBB TBC1D28 TOP3A ALKBH5 FBXW10 LRRC75A LLGL1

Column: 13073_2024_1410_MOESM1_ESM.xlsx-Table_S3-bdel_genes_conf_90-19q13_42
Genes (6): SHISA7 SSC5D NAT14 ISOC2 UBE2S ZNF628

Column: 13073_2024_1410_MOESM1_ESM.xlsx-Table_S3-bdel_genes_conf_90-19q13_43
Genes (24): ZNF274 MZF1 SLC27A5 UBE2M ZNF544 A1BG ZNF324 ZNF497 ZSCAN1 ZNF135 ZSCAN22 ZNF132 ZNF324B TRIM28 RPS5 ZNF446 ZBTB45 ZNF606 CHMP2A ZNF329 ZNF837 ZSCAN18 ZNF8 ZNF584

Column: 13073_2024_1410_MOESM1_ESM.xlsx-Table_S3-bdel_genes_conf_90-7q34
Genes (164): OR6B1 PTN XRCC2 RHEB KLRG2 NOS3 CNOT4 CLCN1 OR9A2 EZH2 AKR1B10 ZNF783 TAS2R39 ZNF282 TAS2R38 ACTR3B ZNF212 EXOC4 LUC7L2 CYREN NDUFB2 PARP12 FAM180A ZC3HAV1 OR2A1 KCNH2 HIPK2 KMT2C TRPV5 PDIA4 IFT56 ZNF398 SLC35B4 KDM7A FAM131B TMEM176A OR2A14 DENND2A TAS2R5 TRIM24 ARHGEF5 SVOPL DGKI ZC3HAV1L BRAF KEL CASP2 TMEM140 TCAF2 OR2A12 C7orf33 EPHA1 CUL1 AGK TAS2R3 TMEM213 MRPS33 ABCB8 ATG9B GIMAP1-GIMAP5 ZNF786 KIAA1549 CDK5 CLEC5A ASIC3 TAS2R40 TAS2R4 CTAGE6 CTAGE4 CREB3L2 OR6V1 TBXAS1 MTPN PRSS2 GIMAP8 GIMAP6 ACTR3C NOBOX LRRC61 ZNF862 FASTK ASB10 SOFU1 ZNF775 TPK1 CLEC2L MKLN1 TMEM176B STMP1 AKR1B15 PRSS58 SLC4A2 PRSS37 OR9A4 TCAF1 CTAGE15 RARRES2 PLXNA4 CHRM2 PRSS1 TAS2R60 ZNF425 OR2A5 PRKAG2 SLC13A4 WEE2 ADCK2 ABCF2 ZNF746 MKRN1 OR2A7 AGBL3 GIMAP2 GBX1 OR2A25 KRABD3 OR2A42 AGAP3 GIMAP5 ATP6V0E2 LOC728743 ZNF467 TAS2R41 CALD1 ARHGEF35 CHCHD3 NUP205 GALNT11 OR2F1 OR2F2 STRA8 CHPF2 MGAM OR2A2 GALNTL5 TRPV6 SLC37A3 BPGM UBN2 TMEM139 GIMAP4 AKR1D1 SMARCD3 ZNF777 NUB1 CNTNAP2 REPIN1 LRGUK GIMAP7 WDR91 RAB19 AKR1B1 ATP6V0A4 PODXL TMUB1 ZYX PIP DENND11 GSTK1 GIMAP1 SSBP1 EPHB6 CRYGN WDR86

Column: 13073_2024_1410_MOESM1_ESM.xlsx-Table_S3-bdel_genes_conf_90-6q21_1
Genes (95): TTK PNRC1 PM20D2 SNX14 ANKRD6 SYNCRIP TENT5A CYB5R4 PREP PGM3 SNX3 ASCC3 RTN4IP1 RARS2 PRDM13 PNISR MCHR2 LYRM2 ZNF292 AKIRIN2 ME1 GPR63 IBTK GABRR2 FBXL4 LIN28B SRSF12 RWDD2A SEC63 GJB7 SLC35A1 NR2E1 CFAP206 BCKDHB CCNC MTRES1 POPDC1 BACH2 MDN1 UFL1 SPACA1 GRIK2 SNAP91 UBE3D USP45 RNGTT ATG5 FHL5 CASP8AP2 UBE2J1 CD164 CEP162 SOBP FOXO3 CNR1 ELOVL4 TBX18 COQ3 POPDC3 TPBG NT5E CEP57L1 RIPPLY2 CGA MANEA PDSS2 MAP3K7 HTR1E KLHL32 SIM1 ARMC2 GJA10 DOP1A C6orf163 BEND3 FUT9 SMIM8 HACE1 POU3F2 SH3BGRL2 ORC3 SESN1 AFG1L MMS22L PRDM1 SCML4 QRSL1 OSTM1 GABRR1 RRAGD EPHA7 NDUFAF4 MRAP2 PRSS35 FAXC

Column: 13073_2024_1410_MOESM1_ESM.xlsx-Table_S3-bdel_genes_conf_90-10q24_32
Genes (17): PSD TRIM8 ELOVL3 HPS6 ARL3 NFKB2 CUEDC2 GBF1 FBXL15 SLC68A1 SUFU NOLC1 LDB1 PPRC1 C10orf95 ACTR1A PITX3

Column: 13073_2024_1410_MOESM1_ESM.xlsx-Table_S3-bdel_genes_conf_90-15q21_1
Genes (99): SLC30A4 TCF12 FRMD5 GATM CGNL1 LEO1 HDC MYEF2 CTDSPL2 GLDN MYO5C STRC SQOR SPG11 DUT RFX7 CYP19A1 AQP9 UNC13C TERB2 USP50 SERINC4 SLC27A2 TMOD2 ARPP19 EID1 GCOM1 SEMA6D ALDH1A2 MAP1A PDIA3 TRIM69 RSL24D1 MFAP1 WDR76 CKMT1A SLC24A5 HYPK SORD SCG3 PYGO1 SLC28A2 GALK2 COXFA4L3 CATSPER2 TRPM7 TEX9 PIGB AFG2B SLC12A1 ONECUT1 DUOXA2 ELL3 DNAAF4 WDR72 ZNF280D CCPG1 TP53BP1 CTXN2 CKMT1B FAM227B BCL2L10 GNB5 DUOX2 MNS1 MYO5A GABPB1 SHF ATP8B4 GOLM2 DUOX1 RAB27A SPPL2A POLR2M FBN1 ATOSA SECISBP2L PRTG LYSMD2 TMOD3 MYZAP DUOXA1 SERF2 B2M COPS2 FGF7 PPIP5K1 CEP152 DMXL2 TIPE3 NEDD4 EIF3J BLOC1S6 USP8 PATL2 MAPK6 SHC4 AP4E1 DTWD1

Column: 13073_2024_1410_MOESM1_ESM.xlsx-Table_S3-bdel_genes_conf_90-8p23_3
Genes (6): ERICH1 ZNF596 TDRP FBXO25 DLGAP2 OR4F21

Column: 13073_2024_1410_MOESM1_ESM.xlsx-Table_S3-bdel_genes_conf_90-22q11_22
Genes (68): RIMBP3C MMP11 GSTT4 PRAME MIF C22orf15 VPREB3 CHCHD10 BCR KIAA1671 GGTLC2 SUSD2 TMEM191C SERPIND1 ZNF280A SDF2L1 AIFM3 ZNF70 LRRC75B LZTR1 THAP7 GGT1 PPM1F SMARCB1 YPEL1 SPECC1L PPIL2 HIC2 SNRPD3 IGLL5 LHFPL7 MAPK1 GSTT1 RAB36 VPREB1 SGSM1 SLC7A4 RGL4 IGLL1 SNAP29 CABIN1 GUCD1 SLC2A11 GNAZ YDJC DERL3 PI4KA ZNF280B GGT5 CRKL PIWIL3 GSTT2B P2RX6 DCAF5 DDTL CCDC116 DRICH1 RIMBP3B GSTT2 CRYBB3 UBE2L3 TOP3B KLHL22 UPB1 ADORA2A RSPH14 DDT MED15

Column: 13073_2024_1410_MOESM1_ESM.xlsx-Table_S3-bdel_genes_conf_90-7q22_1_1
Genes (7): FAM185A SPDYE2B LRRC17 UPK3BL1 FBXL13 POLR2J2 SPDYE2

Column: 13073_2024_1410_MOESM1_ESM.xlsx-Table_S3-bdel_genes_conf_90-15q15_1
Genes (26): TYRO3 NUSAP1 SPINT1 RPAP1 INO80 LTK VPS18 OIP5 SPTBN5 RTF1 PLA2G4B JMJD7-PLA2G4B MAPKBP1 DNAJC17 C15orf62 ZFYVE19 DLL4 EHD4 PPP1R14D JMJD7 EXD1 RHOV NDUFAF1 CHAC1 ITPKA MGA

Column: 13073_2024_1410_MOESM1_ESM.xlsx-Table_S3-bdel_genes_conf_90-3p25_2
Genes (97): HRH1 SLC6A11 OXNAD1 DAZL HACL1 LHFPL4 PLCL2 LSM3 RPL32 ITPR1 TSEN2 CRBN CAND2 VGLL4 RPUSD3 TIMP4 METTL6 MRPS25 EAF1 TRNT1 BRPF1 ARPC4-TTLL3 TMEM43 IL17RC GHRL MKRN2 LRRN1 EDEM1 TADA3 SH3BP5 FAM194C JAGN1 TBC1D5 SETD5 SSUH2 BRK1 CCDC174 HDAC11 ARL8B TMEM40 FANCD2OS THUMPD3 DPH3 CNTN6 SRGAP3 CHCHD4 ARPC4 ATP2B2 RAD18 FANCD2 IRAK2 WNT7A CNTN4 OGG1 PRRT3 SETMAR SLC6A6 TATDN2 FGD5 CHL1 CRELD1 VHL SATB1 OXTR ATG7 FBLN2 BHLHE40 BTD GRM7 RAF1 COLQ RBSN CAPN7 EMC3 CAMK1 XPC RFTN1 IL17RE TTLL3 CIDEC SYN2 CPNE9 SLC6A1 ANKRD28 SUMF1 IL5RA PPARG LMCD1 IQSEC1 TAMM41 NR2C2 SEC13 GRIP2 NUP210 MTMR14 GALNT15 CAV3

Column: 13073_2024_1410_MOESM1_ESM.xlsx-Table_S3-bdel_genes_conf_90-14q32_33_1
Genes (5): AKT1 PLD4 AHNAK2 CEP170B ZBTB42

Column: 13073_2024_1410_MOESM1_ESM.xlsx-Table_S3-bdel_genes_conf_90-19q13_33
Genes (40): SULT2A1 CALM3 ELSPBP1 SLC1A5 BSPH1 CARD8 TPRX1 C5AR1 INAFM1 NOP53 FKRP ODAD1 STRN4 ZNF541 BBC3 AP2S1 NAPA ZNF114 BICRA CRX C5AR2 SLC8A2 DACT3 KPTN LIG1 PLA2G4C NPAS1 ZC3H4 DHX34 GNG8 SAE1 ARHGAP35 CABP5 PTGIR SELENOW CCDC9 MEIS3 TMEM160 EHD2 PRKD2

Column: 13073_2024_1410_MOESM1_ESM.xlsx-Table_S3-bdel_genes_conf_90-14q11_2
Genes (122): PNP MMP14 TMEM253 LRP10 OR5AU1 NEDD8 OR4L1 MRPL52 DHRS4 NEDD8-MDP1 RNASE12 FITM1 OR4M1 ACIN1 CHMP4A SUPT16H IPO4 JPH4 THTPA CMTM5 METTL3 SLC7A8 NDRG2 SLC7A7 APEX1 EMC9 CEBPE C14orf93 SLC39A2 RPGRIP1 ZFHX2 ABHD4 OR11H4 AJUBA HAUS4 NRL HNRNPC RNASE3 ANG RNF31 EDDM3A CHD8 PSME2 OR4Q3 OR10G2 OR4N2 MDP1 REC8 TOX4 RNASE8 OR4K2 PCK2 BCL2L2 POTEG RAB2B CARMIL3 DHRS4L2 OR4K5 DCAF11 REM2 PARP2 PSMB5 RNASE4 OR4K15 AP1G2 PPP1R3E OR4K14 RNASE2 GMPR2 RNASE10 MYH7 OR11H2 ARHGEF40 RNASE9 PIP4P1 PSMB11 HOMEZ PRMT5 PABPN1 MYH6 ZNF219 RNASE1 BCL2L2-PABPN1 OR10G3 RNASE13 PSME1 RNASE7 OR4K1 CPNE6 OSGEP CCNB1IP1 TPPP2 KLHL33 TM9SF1 NGDN OR11H6 OR4N5 IL25 OR11H12 RNASE6 OR4K17 OR4E2 EDDM3B POTEM SLC22A17 OXA1L METTL17 SALL2 DHRS2 OR6S1 OR4K13 DAD1 RNASE11 TTC5 OR11G2 TEP1 C14orf119 EFS TSSK4 IRF9 CDH24 RBM23

Column: 13073_2024_1410_MOESM1_ESM.xlsx-Table_S3-bdel_genes_conf_90-15q26_1
Genes (5): PEX11A PLIN1 WDR93 MESP1 KIF7

Column: 13073_2024_1410_MOESM1_ESM.xlsx-Table_S3-bdel_genes_conf_90-16q23_1
Genes (5): ADAMTS18 MON1B CNTNAP4 TERF2IP SYCE1L

Column: 13073_2024_1410_MOESM1_ESM.xlsx-Table_S3-bdel_genes_conf_90-18q21_33
Genes (42): SERPINB2 PIGN DSEL CDH7 CCDC102B SERPINB8 RAX SEC11C ZNF532 CDH19 TMX3 GRP CD226 PMAIP1 PHLPP1 MC4R SERPINB5 RTTN RNF152 TNFRSF11A HMSD SERPINB13 VPS4B SERPINB10 BCL2 CPLX4 SERPINB12 ALPK2 SERPINB7 DOK6 KDSR CCBE1 RELCH SERPINB11 CDH20 CBLN2 SERPINB3 SERPINB4 ZCCHC2 LMAN1 SOCS6 MALT1

Column: 13073_2024_1410_MOESM1_ESM.xlsx-Table_S3-bdel_genes_conf_90-4q24
Genes (13): INTS12 GSTCD TET2 PAPSS1 CYP2U1 ARHGEF38 NPNT HADH DKK2 SGMS2 PPA2 TBCK AIMP1

Column: 13073_2024_1410_MOESM1_ESM.xlsx-Table_S3-bdel_genes_conf_90-15q25_1
Genes (54): CTSH ANKRD34C C15orf40 CRABP1 SLC28A1 SAXO2 TMC3 WDR73 SEC11A HDGFL3 TLNRD1 BNC1 GOLGA6L10 BCL2A1 ADAMTS7 NMB IL16 MESD ARNT2 TM6SF1 AP3B2 ADAMTSL3 BTBD1 ZFAND6 PSMA4 STARD5 MEX3B ZSCAN2 RAMAC CHRNA3 MINAR1 CHRNB4 ALPK3 ST20-MTHFS WHAMM FSD2 RPS17 ABHD17C CHRNA5 SH3GL3 CFAP161 PDE8A RASGRF1 ZNF592 FAH CEMIP CPEB1 HYKK MTHFS GOLGA6L9 TMED3 IREB2 MORF4L1 HOMER2

Column: 13073_2024_1410_MOESM1_ESM.xlsx-Table_S3-bdel_genes_conf_90-5q12_3
Genes (42): BDP1 NLN MARVELD2 SERF1A CENPK IPO11 SMN1 OCLN ERBIN GTF2H2C SREK1IP1 KGD4 SGTB TRIM23 PPWD1 SHISAL2B CARTPT CDK7 CENPH MCCC2 TRAPPC13 SMN2 MAP1B CCDC125 LRRC70 TAF9 HTR1A NAIP CCNB1 GTF2H2 PIK3R1 MAST4 CD180 GTF2H2C_2 SERF1B SLC30A5 RNF180 SREK1 RAD17 ADAMTS6 CWC27 RGS7BP

Column: 13073_2024_1410_MOESM1_ESM.xlsx-Table_S3-bdel_genes_conf_90-22q11_21
Genes (18): BCL2L13 OR11H1 ADA2 IL17RA GAB4 POTEH MICAL3 TMEM121B ATP6V1E1 BID PEX26 CECR2 XKR3 SLC25A18 USP18 TUBA8 CCT8L2 HDHD5

Column: 13073_2024_1410_MOESM1_ESM.xlsx-Table_S3-bdel_genes_conf_90-5q35_1
Genes (6): NEURL1B EFCAB9 FBXW11 SH3PXD2B STK10 UBTD2

Column: 13073_2024_1410_MOESM1_ESM.xlsx-Table_S3-bdel_genes_conf_90-17p11_2_1
Genes (43): MYO15A TBC1D28 ALKBH5 ALDH3A1 MIEF2 ULK2 GID4 SACK1G LGALS9C DHRS7B AKAP10 FLII SMCR8 LGALS9B ATPAF2 ALDH3A2 MAP2K3 MFAP4 SHMT1 KCNJ12 EPN2 LLGL1 TVP23B FOXO3B RNF112 USP22 EVPLL MAPK7 DRG2 NATD1 SLC47A1 FBXW10 SPECC1 TOP3A KCNJ18 TMEM11 PRPSAP2 GRAP GRAPL SLC5A10 B9D1 CDRT15L2 SLC47A2

Column: 13073_2024_1410_MOESM1_ESM.xlsx-Table_S3-bdel_genes_conf_90-21q22_3
Genes (36): KRTAP10-4 ICOSLG PDXK KRTAP10-8 ITGB2 SUMO3 KRTAP10-12 TRAPPC10 KRTAP10-3 GATD3 TRPM2 KRTAP12-2 LRRC3 KRTAP10-5 PFKL DNMT3L KRTAP10-6 PWP2 KRTAP10-10 KRTAP12-3 UBE2G2 KRTAP12-1 KRTAP12-4 AGPAT3 CSTB KRTAP10-11 RRP1 KRTAP10-7 PTTG1IP KRTAP10-1 KRTAP10-2 RRP1B CFAP410 TSPEAR KRTAP10-9 AIRE

Column: 13073_2024_1410_MOESM1_ESM.xlsx-Table_S3-bdel_genes_conf_90-15q24_2
Genes (58): PTPN9 ISLR2 SCAMP2 STRA6 ARIH1 GOLGA6D FAM219B MPI ARID3B ISLR LMAN1L PRMT2IP UBE2Q2 TBC1D21 IMP3 GOLGA6B SNX33 STOML1 REC114 CYP1A1 CCDC33 ULK3 TMEM266 CYP11A1 ISL2 BBS4 ADPGK SNUPN NEO1 CSPG4 INSYN1 GOLGA6A NRG4 HIGD2B LOXL1 RPP25 CYP1A2 MAN2C1 FBXO22 SIN3A COMMD4 COX5A SCAMP5 CLK3 NPTN EDC3 GOLGA6C NEIL1 PPCDC ETFA CSK UBL7 CPLX3 SEMA7A PML CIMAP1C HCN4 CD276

Column: 13073_2024_1410_MOESM1_ESM.xlsx-Table_S3-bdel_genes_conf_90-3p21_1
Genes (73): IQCF1 SEMA3G SFMBT1 TLR9 ABHD14A MANF DNAH1 DOCK3 C3orf18 STIMATE DUSP7 TNNC1 ARHGEF3 GRM2 ERC2 ABHD14A-ACY1 PPM1M RFT1 IQCF6 IQCF2 NEK4 TEX264 PRKCD TASOR RBM15B CACNA2D2 GPR62 ITIH3 CACNA1D WDR82 RAD54L2 MAPKAPK3 IQCF3 PCBP4 ABHD14B ITIH1 IL17RB PBRM1 ALAS1 CCDC66 CACNA2D3 ACY1 TKT TMEM115 LRTM1 IQCF5 GLT8D1 POC1A HEMK1 ACTR8 STAB1 RRP9 DCP1A WNT5A UQCC5 BAP1 DCAF1 PARP3 GNL3 PHF7 RPL29 CISH ITIH4 GLYCTK SPCS1 SPATA12 NISCH SELENOK NT5DC2 CHDH MUSTN1 TWF2 STIMATE-MUSTN1

Column: 13073_2024_1410_MOESM1_ESM.xlsx-Table_S3-bdel_genes_conf_90-20q13_33
Genes (60): SLCO4A1 ZBTB46 LIME1 NPBWR2 LSM14B DNAJC5 BIRC7 RGS19 TPD52L2 CABLES2 ZNF512B KCNQ2 OGFR BHLHE23 MTG2 YTHDF1 SRMS NKAIN4 ABHD16B TNFRSF6B C20orf204 STMN3 SLC17A9 SS18L1 RPS21 COL9A3 SAMD10 PCMTD2 MRGBP CHRNA4 NTSR1 SOX18 PPDPF HELZ2 COL20A1 RTEL1 RBBP8NL GID8 ZGPAT OSBPL2 EEF1A2 ARFRP1 GMEB2 LAMA5 ARFGAP1 OPRL1 SLC2A4RG PSMA7 LKAAEAR1 HRH3 MYT1 ADRM1 TCEA2 TCFL5 UCKL1 PTK6 DIDO1 GATA5 PRPF6 FNDC11

Column: 13073_2024_1410_MOESM1_ESM.xlsx-Table_S3-bdel_genes_conf_90-4q21_1
Genes (11): NAAA ART3 SDAD1 SCARB2 CXCL10 CXCL9 STBD1 CXCL11 FAM47E-STBD1 NUP54 FAM47E

Column: 13073_2024_1410_MOESM1_ESM.xlsx-Table_S3-bdel_genes_conf_90-22q13_2
Genes (53): RBX1 ST13 SMIM45 XPNPEP3 MEI1 PHF5A TOB2 ACO2 EP300 CSDC2 CHADL TNFRSF13C CENPM ENTHD1 MIEF1 WBP2NL POLR3H DNAJB7 SERHL2 MCHR1 GRAP2 RPS19BP1 CACNA1I TEF PMM1 RANGAP1 CYP2D7 CYP2D6 SLC25A17 MRTFA SGSM3 SNU13 NDUFA6 SHISA8 CCDC134 TAB1 L3MBTL2 PHETA2 ZC3H7B RRP7A POLDIP3 MGAT3 TNRC6B ATF4 SMDT1 TCF20 XRCC6 DESI1 SREBF2 SACK1F NFAM1 ADSL NAGA

Column: 13073_2024_1410_MOESM1_ESM.xlsx-Table_S3-bdel_genes_conf_90-4p15_32_1
Genes (7): CPEB2 BOD1L1 C1QTNF7 ZBED11 CC2D2A FBXL5 BST1

Column: 13073_2024_1410_MOESM1_ESM.xlsx-Table_S3-bdel_genes_conf_90-11q23_3_1
Genes (99): MSANTD4 DDX10 POU2AF3 DLAT PIH1D2 FDX1 FXYD2 ZC3H12C C11orf87 APOA5 HTR3A POU2AF2 KBTBD3 CARD16 ANKK1 RNF214 MMP13 NCAM1 BUD13 ZW10 DRD2 NXPE4 RBM7 C11orf71 NNMT BTG4 ARHGAP20 ATM HTR3B ZBTB16 SLN DDI1 TIMM8B PAFAH1B2 TMPRSS13 NKAPD1 RDX DYNC2H1 ALG9 PTS PLET1 USP28 CEP164 CASP4 SDHD CWF19L2 PCSK7 GRIA4 CARD18 SLC35F2 TEX12 SIK3 CASP1 RAB39A FDXACB1 APOA4 CASP5 PDGFD LAYN ALKBH8 ELMOD1 ZPR1 PPP2R1B IL18 CLDN25 C11orf52 DSCAML1 NXPE2 CADM1 CRYAB EXPH5 POGLUT3 SIK2 AASDHPPT CFAP68 DCUN1D5 HOATZ BCO2 FXYD6-FXYD2 TMPRSS5 POU2AF1 REXO2 SIDT2 CUL5 NXPE1 IL10RA TTC12 BACE1 APOA1 FXYD6 CASP12 NPAT APOC3 ACAT1 DIXDC1 GUCY1A2 TAGLN C11orf65 HSPB2

Column: 13073_2024_1410_MOESM1_ESM.xlsx-Table_S3-bdel_genes_conf_90-16p12_3
Genes (45): OTOA CRYM ARL6IP1 GPRC5B VWA3A CDR2 NPIPB3 GDE1 GPR139 UQCRC2 ACSM2B RPS15A ACSM1 THUMPD1 UMOD ANKS4B NOMO2 PDILT ACSM2A METTL9 MOSMO CCP110 ACSM5 SMG1 LYRM1 SYT17 IQCK COQ7 ITPRIPL2 TMC7 LDAF1 IGSF6 TMC5 KNOP1 ERI2 EEF2K ACSM3 PDZD9 HS3ST2 GP2 POLR3E DCUN1D3 DNAH3 ZP2 VPS35L

Column: 13073_2024_1410_MOESM1_ESM.xlsx-Table_S3-bdel_genes_conf_90-8p12
Genes (38): DPYSL2 ESCO2 UBXN8 TRIM35 NUGGC KIF13B MBOAT4 PPP2CB ELP3 TEX15 INTS9 GSR GTF2E2 RBPMS PTK2B ZNF395 PURG SCARA5 NRG1 EPHX2 CCDC25 SCARA3 PNOC ADRA1A WRN FZD3 EXTL3 HMBOX1 DUSP4 PBK FBXO16 CLU PNMA2 CHRNA2 LEPROTL1 DCTN6 SARAF STMN4

Column: 13073_2024_1410_MOESM1_ESM.xlsx-Table_S3-bdel_genes_conf_90-11q12_3
Genes (316): YIF1A CABP4 ARL2 CHRM1 PLAAT2 OR4D9 ANO1 SLC3A2 WDR74 MUS81 POLR2G CNTF SYT7 TMEM223 TMX2 PELI3 MS4A12 ZFTA NDUFS8 ATG2A KLC2 SAXO4 TOP6BL INTS5 LRRN4CL RBM4B SPINDOC CDC42EP2 OOSP2 CLCF1 PGA3 SAC3D1 OR5B21 OR10V1 CARNS1 OR5B17 VEGFB SLC22A25 SCYL1 FADS1 PGA5 CCDC86 CORO1B CDCA5 KCNK7 MYEOV SLC22A9 SCGB1A1 EHD1 PATL1 MRPL21 DTX4 FRMD8 PC KCNK4 RPS6KA4 SCGB2A1 ATL3 LTO1 CPT1A FOSL1 CAPN1 RNASEH2C OR5AN1 C11orf86 BEST1 RHOD OR5B2 SCGB1D4 PRDX5 OR1S1 ZFP91 MS4A13 CD6 TUT1 EML3 NAALADL1 CDC42BPG NPAS4 MS4A7 PRPF19 CD5 MEN1 GAL3ST3 FTH1 PLAAT3 SF3B2 FGF4 OR5B3 RTN3 SPDYC TMEM216 SCGB2A2 BRMS1 POLD4 ZP1 TAF6L VWCE KAT5 SLC22A6 FIBP TMEM132A MS4A1 KDM2A FAM111A CABP2 TESMIN POLA2 TMEM258 SSH3 UQCC3 ACY3 NRXN2 BANF1 LPXN ZDHHC24 TRPT1 C11orf68 OR4D10 SLC15A3 RBM4 NUDT22 PTPRCAP LRP5 OR5A1 TMEM138 OR4D6 MAJIN OR9I1 BSCL2 TCIRG1 MARK2 NXF1 FAM89B RBM14-RBM4 FLRT1 GAL GLYAT PTGDR2 BATF2 GPR137 COX8A MS4A5 OR10Q1 OR9Q1 GLYATL1 KMT5B SELENOH TBC1D10C FADD ZBTB3 OVOL1 FKBP2 OR9Q2 VPS37C IGHMBP2 AIP TMEM151A SLC22A11 ROM1 GNG3 MS4A10 EEF1G SLC29A2 MRGPRD ACTN3 TKFC TBX10 OR1S2 TMEM109 TSGA10IP FGF19 TRMT112 TIGD3 LGALS12 PACS1 FGF3 ZNRD2 FADS3 CYB561A3 SNX32 RELA HNRNPUL2 STX5 RBM14 RIN1 TTC9C TMEM134 TCN1 OTUB1 C11orf24 SNX15 MRGPRF GSTP1 MS4A6E PPP2R5B UNC93B1 GPR152 CDK2AP2 MACROD1 SDHAF2 MPEG1 FERMT3 PLAAT4 ALDH3B1 SCGB1D1 CST6 RAB3IL1 NDUFV1 GLYATL2 CTNND1 SIPA1 CCS CATSPER1 BAD AHNAK OR5A2 CD248 SART1 SYVN1 MS4A6A TPCN2 FAM111B ASRGL1 STX3 UBXN1 CLP1 SPTBN2 MRPL11 RASGRP2 RCE1 FADS2 CCDC87 DPP3 CTSF STIP1 OSBP MS4A8 MAP3K11 DPF2 RAB1B SLC25A45 BBS1 TM7SF2 CSKMT PITPNM1 LTBP3 RCOR2 SF1 GRK2 DRAP1 GPHA2 CNIH2 CCDC85B TMEM179B ZFPL1 MTA2 DDB1 ANKRD13D CTSW PPP1R14B MS4A15 MS4A14 FEN1 ZNHIT2 LRRC10B PYGM MED19 SLC22A8 MS4A2 OR4D11 MYRF NAA40 SLC22A10 EFEMP2 PLCB3 PLAAT5 INCENP B3GAT3 NUDT8 BTBD18 GANAB MAP4K2 SYT12 ESRRA PPFIA1 CATSPERZ SLC22A12 ZDHHC5 CCND1 DAGLA OR6Q1 OR10W1 PPP6R3 MRPL16 PCNX3 DNAJC4 SLC22A24 OR5B12 RPS6KB2 CCDC88B EIF1AD CHKA MS4A3 RAD9A CFL1 FAU SCGB1D2 EHBP1L1 LRFN4 MRPL49 PGA4 PPP1CA CPSF7 MS4A4A ALDH3B2

Column: 13073_2024_1410_MOESM1_ESM.xlsx-Table_S3-bdel_genes_conf_90-16q22_1
Genes (186): PSME3IP1 SETD6 AMFR CA7 MT1B CFAP20 COG4 CMTR2 MMP15 ZNF821 GFOD2 ZNF319 TERF2 FTO SLC7A6OS PARD6A BBS2 CHTF8 CMTM2 KATNB1 CX3CL1 CES2 LRRC36 CMTM1 AP1G1 SPMIP8 CHST4 ATXN1L MT4 MMP2 CNGB1 LPCAT2 E2F4 SLC12A3 PRMT7 TK2 CARMIL2 SLC12A4 MT1A DDX19B ADGRG5 MT1E MT1H RRAD AARS1 PDPR CKLF ATP6V0D1 CTRL IRX3 CDH1 KCTD19 MARVELD3 COG8 HSF4 NAE1 MATCAP1 ELMO3 CMTM4 SLC7A6 CDH8 PHAF1 SNTB2 TSNAXIP1 NLRC5 CCDC102A DPEP3 MT2A CDH16 CDH5 ACD HAS3 ESRP2 WWP2 GINS3 EDC4 B3GNT9 HYDIN CES3 CYB5B SLC38A7 CNOT1 CCL22 COQ9 IL34 ADGRG1 TERB1 ZNF19 ADGRG3 GNAO1 DRC7 GOT2 VPS4A CSNK2A2 RSPRY1 IRX5 EXOC3L1 FHOD1 NOB1 TMED6 CIAPIN1 CDH11 DDX19A PLA2G15 CPNE2 CBFB NRN1L KIFC3 EXOSC6 ARL2BP CES5A NQO1 THAP11 MT1M NUDT21 NUP93 DOK4 AGRP HERPUD1 CMTM3 LCAT RIPOR1 SF3B3 ZFP90 MT1G PDF ST3GAL2 PLLP NFAT5 DDX28 NOL3 VAC14 TPPP3 USB1 DUS2 MT1X BEAN1 TMEM208 FCSK CALB2 ZDHHC1 MT1F FBXL8 NIP7 DYNC1LI2 MTSS2 CAPNS2 PSKH1 CCL17 RANBP10 RPGRIP1L CKLF-CMTM1 NDRG4 CENPT POLR2C CFAP263 CIAO2B SLC9A5 CES1 SMPD3 CDH3 TRADD ZNF23 UTP4 PRSS54 PSMB10 CLEC18C C16orf86 NFATC3 SLC6A2 HSD11B2 IRX6 CES4A ENKD1 PDP2 OGFOD1 TAT PLEKHG4 CTCF DPEP2 TANGO6 NUTF2 PHLPP2 CETP MT3 CLEC18A

Column: 13073_2024_1410_MOESM1_ESM.xlsx-Table_S3-bdel_genes_conf_90-5q12_1
Genes (61): EMB IL6ST NDUFS4 PDE4D CENPK SETD9 PLPP1 LRRC70 ERCC8 SHISAL2B PLK2 PARP8 ADAMTS6 SLC38A9 ESM1 IL31RA GAPT SNX18 DHX29 KIF2A ACTBL2 GPBP1 SREK1 ANKRD55 DEPDC1B SREK1IP1 CDC20B ITGA1 TRAPPC13 MCIDAS DIMT1 NLN IPO11 TRIM23 CCNO ISL1 MTREX GPX8 PELO SGTB FST RGS7BP SMIM15 RAB3C CWC27 ERBIN GZMA ZSWIM6 MIER3 HSPB3 PPWD1 MAP3K1 HTR1A ARL15 DDX4 MOCS2 ITGA2 GZMK ELOVL7 RNF180 NDUFAF2

Column: 13073_2024_1410_MOESM1_ESM.xlsx-Table_S3-bdel_genes_conf_90-21q22_3_1
Genes (15): SLC19A1 PRMT2 COL6A1 PCBP3 COL18A1 YBEY FTCD MCM3AP C21orf58 DIP2A S100B PCNT LSS SPATC1L COL6A2

Column: 13073_2024_1410_MOESM1_ESM.xlsx-Table_S3-bdel_genes_conf_90-7q11_23
Genes (18): EIF4H GTF2I RCC1L RFC2 CLIP2 SPDYE5 GTF2IRD2B NCF1 TRIM74 LIMK1 POM121C SPDYE8 ELN LAT2 CASTOR2 TRIM73 GTF2IRD1 GTF2IRD2

Column: 13073_2024_1410_MOESM1_ESM.xlsx-Table_S3-bdel_genes_conf_90-11p13
Genes (17): CCDC73 CD59 QSER1 TCP11L1 IMMP1L PRRG4 EIF3M PAX6 CSTF3 DEPDC7 RCN1 WT1 DNAJC24 ELP4 HIPK3 KIAA1549L C11orf91

Column: 13073_2024_1410_MOESM1_ESM.xlsx-Table_S3-bdel_genes_conf_90-12q24_31
Genes (212): HNF1A BRI3BP WSCD2 ZNF664 CIT UNG DYNLL1 SCARB1 C12orf75 RPLP0 ALDH1L2 MYL2 UNC119B SPRING1 PWP1 TCHP SUDS3 DDX54 TRPV4 NCOR2 SNRNP35 MORN3 PITPNM2 TBX3 VPS33A PSMD9 KDM2B PPTC7 DTX1 HPD OAS3 RFX4 PRDM4 COQ5 ANAPC7 ABTB3 SRSF9 HCFC2 RNFT2 DIABLO PLA2G1B DAO SBNO1 VPS37B OASL NOS1 VSIG10 RIC8B ASCL4 PTPN11 TMEM233 AACS TMEM263 PLBD2 RPL6 CCDC60 POLR3B KNTC1 NT5DC3 PPP1CC TPCN1 RNF10 MVK CDK2AP1 POP5 EID3 ANKRD13A RAB35 SVOP GATC MAPKAPK5 DDX55 P2RX4 FBXW8 P2RX7 OAS2 HVCN1 MTRFR CCDC92 NUAK1 PRKAB1 HECTD4 GTF2H3 FAM216A TMEM120B ISCU TRAFD1 ARL6IP4 SELPLG IFT81 SIRT4 FAM222A DHX37 RFC5 SDS CCDC63 B3GNT4 RILPL1 NFYB ATP2A2 MLXIP TAOK3 HIP1R UQCC6 CRY1 MLEC KCTD10 RBM19 SPPL3 OAS1 KSR2 CABP1 IL31 MSI1 RASAL1 UBE3B CLIP1 HSP90B1 CUX2 ANAPC5 FOXN4 TBX5 WASHC4 GIT2 TMEM116 ERP29 LHX5 RHOF ACADS HSPB8 COX6A1 VPS29 TCTN1 OGFOD2 ORAI1 TRIAP1 CORO1C RITA1 CFAP73 UBC CAMKK2 MMAB PHETA1 SLC8B1 LRRC43 GLTP MYO1H BRAP SH2B3 CHST11 SRRM4 TMEM119 APPL2 ALDH2 ATP6V0A2 CCDC62 ABCB9 MED13L TESC ACAD10 GPN3 SDSL RILPL2 ARPC3 HCAR1 USP30 TDG RNF34 ALKBH2 FBXO21 FICD HCAR3 MAP1LC3B2 NAA25 RSRC2 SETD1B RAD9B SLC41A2 HRK ZCCHC8 PXN EIF2B1 SART3 CMKLR1 PEBP1 GLT8D2 WSB2 TCP11L2 MTERF2 RFLNA MPHOSPH9 ACACB TMEM132B KMT5A DNAH10 BCL7A CKAP4 NOPCHAP1 DENR RPH3A TXNRD1 TCTN2 TMED2 BICDL1 HCAR2 GCN1 SSH1 DRC10 C12orf43 C12orf76 ATXN2 CFAP251

Column: 13073_2024_1410_MOESM1_ESM.xlsx-Table_S3-bdel_genes_conf_90-19q13_12
Genes (16): ZNF585A ZNF829 ZNF585B ZNF875 ZNF345 ZNF567 ZNF568 ZNF420 ZNF383 ZNF850 ZNF527 ZNF461 ZNF790 ZNF569 ZNF793 ZNF570

Column: 13073_2024_1410_MOESM1_ESM.xlsx-Table_S3-bdel_genes_conf_90-13q12_3
Genes (64): FLT1 MIPEP GPR12 MTUS2 SACS AMER2 ZAR1L SLC46A3 MTMR6 TNFRSF19 STARD13 KL GSX1 PDX1 FRY HSPH1 RXFP2 LNX2 ATP12A ALOX5AP ATP8A2 PDS5B B3GLCT SPATA13 MAB21L1 MEDAG BRCA2 N4BP2L1 MICU2 CDX2 NUP58 SLC7A1 C1QTNF9B SGCG TEX26 ZDHHC20 SHISA2 PABPC3 WASF3 MRPL57 RNF6 CPAP HMGB1 KATNAL1 USP12 RNF17 N4BP2L2 RFC3 PARP4 POLR1D FGF9 CDK8 NBEA RASL11A USPL1 UBL3 GTF3A RPL21 C1QTNF9 PAN3 POMP URAD MTIF3 FLT3
